Paper: PMC11445969
Source: Rummagene, which extracts columns of genes from supplementary tables. Genes are given as human symbols even where the study used another organism, and not in the table's order.

Column: 12935_2024_Article_3516.nxml-Table_1-Target
Genes (17): IFI27, PFKFB2, SHH, MCL1, EZH2, PTEN, NR2C2, YAP1, GPX4, CD47, SNAI1, PELP1, TNFSF10, STAT3, HMGA1, STK11, ENPP1
